Gene lists read by software from the paper's tables and supplementary files (Rummagene). Names were converted to human gene symbols, whatever the organism studied; row order is not kept.

Genes (6): A2M APOE APP BCHE PSEN1 PSEN2
Column: v1.xml-Table_1-Gene

Paper: PMC9334905
